Paper: PMC6917854
Gene lists read by software from the paper's tables and supplementary files (Rummagene). Names were converted to human gene symbols, whatever the organism studied; row order is not kept.

Column: v1.xml-Table_1-Epi-Target
Genes (7): DNMT1, DOT1L, EZH2, HDAC6, HDAC9, KDM1A, PRMT5
